Paper: PMC3731395
Gene lists read by software from the paper's tables and supplementary files (Rummagene). Names were converted to human gene symbols, whatever the organism studied; row order is not kept.

Column: v1.xml-Table_1-Nearby_Gene_s
Genes (33): B3GNT2, CARD14, CSMD1, ELMO1, ERAP1, ETS1, FBXL19, GJB2, HLA-C, IFIH1, IFNLR1, IL12B, IL23R, KLF4, NFKBIA, NOS2, PRDX5, PTTG1, REL, RIGI, RNF114, RUNX3, SERPINB8, SOCS1, TAGAP, TNFAIP3, TNIP1, TRAF3IP2, TYK2, UBE2L3, ZC3H12C, ZMIZ1, ZNF816

Column: v1.xml-Table_2-Candidate_Gene_s
Genes (20): CSMD1, ERAP1, FBXL19, GJB2, HLA-C, IFIH1, IFNLR1, IL12B, IL23A, NFKBIA, NOS2, PTTG1, REL, RNF114, SERPINB8, TNFAIP3, TNIP1, TRAF3IP2, TYK2, ZNF816
